Paper: PMC7534337
Source: Rummagene, which extracts columns of genes from supplementary tables. Genes are given as human symbols even where the study used another organism, and not in the table's order.

Column: TEMI_A_1821581_SM9118.docx-0-MR766_4_hpi; TEMI_A_1821581_SM9118.docx-0-PRVABC59_4_hpi
Caption: Clean_copy_of_supplementary_files.docx  Click here for additional data file
Genes (20): ISG20, ADAR, STAT2, IL6, CCL2, EIF2AK2, IRF7, TNFSF10, IRF1, IRF2, STAT1, MYD88, MX2, VEGFA, IFIH1, MX1, CXCL10, OAS1, RIGI, PML

Column: TEMI_A_1821581_SM9118.docx-0-MR766_48_hpi; TEMI_A_1821581_SM9118.docx-0-PRVABC59_48_hpi
Caption: Clean_copy_of_supplementary_files.docx  Click here for additional data file
Genes (20): EIF2AK2, IFIH1, MYD88, STAT1, IL6, TNFSF10, CCL2, ADAR, CXCL10, VEGFA, MX1, IRF2, OAS1, STAT2, IFNB1, PML, IRF1, RIGI, ISG20, MX2

Column: TEMI_A_1821581_SM9118.docx-1-MR766_4_hpi
Caption: Clean_copy_of_supplementary_files.docx  Click here for additional data file
Genes (18): LAGE3, TLE6, MUC19, COX7A1, INAFM1, CHN2, AP1M2, LTK, MIF, NICOL1, PPP1R1C, SCAND1, LIME1, SHF, TPGS1, TMEM160, GADD45GIP1, CDC42EP5

Column: TEMI_A_1821581_SM9118.docx-1-MR766_48_hpi
Caption: Clean_copy_of_supplementary_files.docx  Click here for additional data file
Genes (18): PIMREG, DMC1, CDKN3, TMSB15A, UBE2C, CDCA3, PBK, KRTAP2-3, CDC20, CENPM, AURKB, NRGN, NMU, C1QTNF2, DHRS2, SPTBN4, PKMYT1, TRAIP

Column: TEMI_A_1821581_SM9118.docx-1-MR766_48_hpi_3; TEMI_A_1821581_SM9118.docx-1-PRVABC59_4_hpi
Caption: Clean_copy_of_supplementary_files.docx  Click here for additional data file
Genes (19): TGFBR3L, FHIT, NUDT8, GAL, PRSS36, PTGER1, MAGED4B, MUC12, CCSER1, DNASE1L2, COX7A1, AKR1C3, TMEM156, CITED4, TPRG1, MUC19, FTCD, ST8SIA5, CIMAP1B

Column: TEMI_A_1821581_SM9118.docx-1-PRVABC59_48_hpi
Caption: Clean_copy_of_supplementary_files.docx  Click here for additional data file
Genes (20): MUC19, CENPW, TRIM55, CDKN3, KRTAP2-3, SPC24, AURKB, DHRS2, FOLR3, PPP1R1C, CDCA3, GRIN2A, PIMREG, IMMP1L, ACTC1, TMSB15A, CENPM, UBE2C, PBK, CDC20

Column: TEMI_A_1821581_SM9118.docx-2-UP-regulated_DEGs
Caption: Clean_copy_of_supplementary_files.docx  Click here for additional data file
Genes (18): ANKRD65, CNKSR1, BATF3, ART5, ZP1, AKR1C2, GCNT2, ADAP1, ICAM2, NKD1, ALKAL2, TRAIP, KCNMB2, RAB11FIP4, SKIDA1, POPDC3, NOL4, BEGAIN

Column: TEMI_A_1821581_SM9118.docx-2-DOWN-regulated_DEGs
Caption: Clean_copy_of_supplementary_files.docx  Click here for additional data file
Genes (18): CATSPER2, SCN3A, IGF1, SCN5A, MFAP3L, MCMDC2, TNNI3K, HIVEP2, NKD2, TGFA, MUC19, ENPP3, PLCB2, DCC, ITPRIPL1, SLC38A11, ASRGL1, PCDHB5
